Source: Rummagene, which extracts columns of genes from supplementary tables. Genes are given as human symbols even where the study used another organism, and not in the table's order.

Genes (2367): MTTP CACNB4 DEK TSNAXIP1 EIF2S3B FSTL3 UBXN11 SERPINB2 IER2 IL5RA TP53BP1 KRT16 NUF2 SLC1A2 MT-ND6 H1-0 ATP2C2 IL2RG DNAH3 WNK2 ABCB11 FBLN5 CD109 RAD51AP1 EPHA4 GGCT MT-ND3 H1-10 SGO2 CLDN4 MMP7 ANKRD24 CFAP276 ALOX15B KLK1 ERICH5 ATP1B3 SSBP4 WNT5A CCDC81 PALM2AKAP2 CPE OTUD7A ID1 RPL10 ADGB CLCA2 GCLC MAB21L4 SLC47A2 ACAT2 COL5A1 CFAP184 STATH MINDY4 CES1 SYTL2 KPNA2 ATF7IP2 ADAMTS8 ARRDC3 UBE2T CDKN3 IFT81 GPX2 ALOX12 PI3 TSPAN8 CFAP251 H2AC19 TMPRSS11D SERPINB5 MAPK15 KDR STXBP6 CAPSL H2AZ1 SFRP1 ARHGAP11A CD70 CYCS TJP3 SEL1L3 TCEA3 CLGN BRI3BP KIF19 MX2 EIF4EBP1 CCNA2 COBL RGS4 LOXL4 PTPRE SLITRK6 CFAP43 CRISPLD1 KLK8 DSC2 CENPU S100P LSP1 SH3PXD2A C16orf54 CLIC3 CIMIP1 FOLR1 DNAJA4 AKNA RPL22L1 RNF39 PBK C1QBP SERPINA3 PCLO MUC1 GPC3 SPDYE1 GSTA2 PPP1R42 SLC23A1 DRAP1 TM4SF1 AK1 TMEM176B SNRPG MRPS31 TEKT3 TUBB AVIL HES1 PIK3R1 AQP3 RP1 E2F1 RSPH4A HRK GCNA CBX5 ABCA13 SEC14L3 SELENOP BCAS1 MT1X ZKSCAN1 ANKDD1B SLC38A2 SH3KBP1 GRIN3B RAB3B ALDOC SPTBN1 MT-ATP6 ADH7 PRR7 RCN3 SUPT16H CCNB2 MANF SYVN1 SPRY1 HSPE1 OR2L2 SLC3A2 APOD DHX32 C11orf97 CD24 RPS12 TSPAN6 TMEM212 CATIP NFAM1 MT1E ADIRF PDE8B METTL27 IGFBP3 RBM43 SERPINB3 ECT2L DDIT4 WEE1 CYP1B1 CES4A CDH26 SLC25A25 SMIM31 TGM3 WAS PLEK2 SPAG6 RPS8 CCDC89 FBLN1 SERPINA10 SMC1A KIF2C KCNRG CCDC80 BCL2L15 FABP5 NUCLEOLIN WDHD1 TEKT2 ANKZF1 UBL3 GOLGA8A VNN1 HSPA8 PLAAT3 FMO2 DNAH1 TMEM254 ARHGAP39 TNFSF10 FUT6 SLC31A1 SGMS2 IGFBP2 CLTB CDC20B CETN2 SLC60A1 FGF11 CAMK2N1 C3 PER3 PFKP KCNN3 LAYN RABL2A B3GALT2 TOGARAM2 LMNTD1 LTB PIGR RUVBL2 SAMHD1 UBE2S TYMP KLHL6 NFKBIZ PPP1R3G HYDIN TCTN1 ACHE HCN4 AZGP1 H1-3 CTSS PRMT8 PIK3R3 CFAP45 CEP112 PRIMA1 CORO2B ATP5IF1 SLIT1 LGALS3 ODAD1 DNMT1 SECTM1 SCD GSN IL34 ECRG4 IQCK LAMA3 CLCA4 MYEOV TXNRD1 MNS1 RHBDL1 SPRY2 ID4 CYP4F3 PRDM1 SSC5D NSD2 H1-5 PRDX5 HILPDA ADAM12 CDKL2 PDE4DIP PROM1 NCF2 STRBP INSR MTHFD1 SANBR ST6GALNAC1 KLK13 SNAI2 EXPH5 KATNIP AKAP6 ALDH3A2 EFCAB12 NBEA FOXC1 SMIM14 HSPA6 CENPX PACRG COTL1 GK RPL13 LYPD2 LRRC36 CCDC170 PTGER2 TXLNB S100A4 ASCL2 CLEC2B NCOA7 SPRR2A IDS PTPRZ1 EML1 ZSCAN18 KIF6 H2AC21 PLAAT2 QPRT GBP6 TET1 TCHH CCNO CAV1 MT-CO2 RAPGEF4 NCAM1 KLK12 UGT2A1 PGM2L1 PCDH19 CLDN7 H1-4 ZACN CKAP2 IRAG2 AGR3 SLURP1 C21orf58 DTL SEMA3C ZDHHC1 CFAP99 KLRD1 FERMT1 ELN ZSCAN31 IGFBP6 MVD PAICS C2orf81 COXFA4L3 ENO1 EGR3 SPRR3 POU2AF1 YWHAH SCEL NCAPH MUCL1 FDXR PMEPA1 HELLS GNE ENO2 BCL11B ASRGL1 PRKAR2B OMG MUC5B UPK1B TMEM45B CTXN1 ATP8B4 PRC1 PPM1G PALMD CEL VWA3A TMPRSS3 TCN1 PFDN2 CCDC91 SEC14L1 FTCDNL1 HBEGF TYMS HLA-DRA SLC6A6 CPA4 PIP IFT56 HMGA2 FAM111A CSRP2 C1orf87 FAT1 KANSL1L S100A11 COL17A1 DNAH2 FOSB CATSPERT LRRC74B GPNMB CD44 RGCC CKS2 SIVA1 C22orf15 NHLRC4 ANKRD36C MYC TMPRSS7 PRKAA2 PRR15 CFAP299 FABP6 TEX26 CCNG2 EPS8L1 DRC1 SH3BGRL3 PCDHB2 LRGUK ABCG1 IK GCLM USP2 CEP83 CEP19 NPHP1 SLC5A3 ECT2 CSMD1 SHISA2 FZD8 LRRC10B GABBR2 COL4A2 CIMIP5 TFF2 CHAC1 ZFHX2 PGF NECTIN4 CNIH2 CAPN8 TUBA1B PKP1 NEK10 UBE2C PRR18 DNAJA1 NME1 MTHFD2 ISG20 CYP4B1 PTGS2 CMSS1 UFC1 TMPRSS4 NGFR HSPD1 ALOX15 MYH14 FAM153A BASP1 NOLC1 BPIFA1 IFT80 PPP1R16A BPIFB1 KRT17 MT-ND1 REC8 CFAP96 CAVIN1 SPATA18 MPDZ TXN MEIG1 VTCN1 EPAS1 ENPP5 TNS1 CIMAP3 ZMYND8 AKAP14 COXFA4L2 SNCA PPP1R36 IL1B SPRR1A TRIM2 TSC22D1 FOSL2 TAS2R19 CAPS2 PTRH1 FYB2 NEURL3 KRT80 DNASE1L2 FST SMC2 MOK HCAR3 SELENBP1 NUDC LYZ MYOF CHST6 SLFN5 MDK SRD5A2 USP51 ODC1 TLCD2 CEACAM6 C10orf67 OXTR AREG KRT6A EGR4 DCTPP1 H2BC13 CSPP1 TOMM5 NME9 CYP2C8 CRIP2 CCDC30 S100A7 NQO1 DSP MAP3K19 ZNF385C KPNB1 FUT2 FBXL13 PCLAF DIRAS3 CAPNS2 PTGR1 CH25H MARCKSL1 KRT18 KLHDC9 ATP10B TESC NFKBIA CCL20 SPACA9 DUOXA2 CENPE TTLL7 CYB5D2 KCNE1 SERPINI2 GALR2 C16orf46 UPK3B KIF14 SYNE2 UNC79 NPM3 BBOF1 ATAD2 RAB19 TRIP13 C20orf96 POU2F2 H4C3 RHPN2 SCN11A TMPO CDC20 SLC43A2 LRRC26 NPW SERPINA1 KRT78 C8orf48 RP1L1 CCDC17 CDC42BPA CENPK LEMD1 MT1G FAM81B CDKN2A TNFRSF6B ANLN BHLHE41 CASP8AP2 BPIFB4 CSTA CCN1 RGS22 TOMM40 SPAG17 NTF3 HACD4 GOLM1 MAP9 ACAP1 IFITM3 TUBA4B FBXO36 CFAP97D2 LMNB1 SQSTM1 MYO1E ANKFN1 TNFAIP3 EMP3 RSPH14 SPATA6L TCIM EHF DSC3 IL19 MT-CO1 SLC26A4 LRP11 APOBEC3H CEP97 FAM13C NOL3 SMIM5 RSPH9 FANCI MX1 WDR54 RASA4B CFAP52 DAB1 PROS1 CNTN2 CP NMB ZNF106 FAM171B ZNF292 TTC9 INHBB MUC20 EFCAB10 ARHGAP18 H4C8 CDHR3 TPM1 PCSK1N DNER SH2D3C EGLN3 NOP56 HSPA1A SLBP RND3 PPP1R15A DNAJC10 USP1 NR2F1 CCDC157 CCDC190 CEP126 COL24A1 ITPR1 MT1F FGD2 AKR1C2 CCDC181 LCA5 CCN4 MKI67 CD4 ZFP36 RUVBL1 CFAP91 ENO4 GAPDH FUT3 LXN ID3 VEGFA VSTM2L H1-2 FHAD1 CFAP210 UBB NR4A2 SERPINE2 LPAR3 SERPINE1 HMMR SORBS2 DSG3 CTSH P3H2 AGBL2 LRRC8A BCL3 CCDC33 PRR29 PPP1R14B PARP14 CALD1 IFI44L SAMD9 IDH2 DRC7 FLT1 SGO1 GRAMD2A JUNB WDR38 SOX9 DLG2 CLMN KIFAP3 CD83 ACOT2 GSTP1 GK5 PLAUR PLAU CNGA4 ABLIM1 ANKRD1 ATF3 ADAM28 HSPBP1 DKK1 ZNF440 ENDOG H3C4 B3GALT5 LSMEM1 STK17A CALML3 DENND6B HPX GIPC2 CCDC187 CCL2 NANOS3 BTG3 SAXO2 METRN UCN LOC107983987 CREB3L2 RASEF PLA2G4C TCF4 DNAH5 MORN3 WNT7B DTYMK SAMD1 CXCL1 CFAP70 CCDC69 NELL2 SNRPB TMCO5A MAPK10 ITGB3BP UCP2 BARD1 CNTRL SPMIP6 NEXMIF C11orf52 CCDC160 PLK2 ID2 QRICH2 SULT1C4 PKIG IRF1 TEKT4 LRRC71 SOCS3 CFAP92 NEK11 GPR155 GADD45B MAP6 FRMPD2 BRIP1 TMEM176A FSCN1 C6orf52 RRAD ITGB1BP2 KRT33B TPM4 DAPL1 CREB3L1 PCNX4 CCNE2 CALML4 MUC5AC OSCP1 IL13RA1 CFAP36 NPR3 NCS1 JUND STEAP4 NUDT4B CD36 SLC27A2 MYLK4 KIFC1 FAM227A SCNN1G FOXM1 EFCAB5 DYDC2 KIF27 CKS1B BNIP3L ST3GAL5 PAPPA FBXO2 WNT6 CALR DAPP1 CFAP44 CXCL3 CYP24A1 PLEKHB1 SELENOM SYT8 LKAAEAR1 HIPK1 CFAP126 MT-ND5 P4HTM RB1CC1 DCDC2B S100A9 CFAP206 NCALD ANXA3 IL6R MT-CYB EPPK1 CHAF1A MMP10 GDF15 CFAP77 DRC5 EBNA1BP2 KCNQ3 APOL1 ERICH6 SACK1A CYP3A5 CFAP100 DZIP3 HMGN3 GINS2 DNAH12 EPPIN IL1RN STOX1 ANPEP SLC44A4 VPS37B ANKMY1 TTC21A PPM1K HNMT FAR2 ADGRV1 TFF1 TNNT1 DOC2A TAGLN TP63 TTLL6 GCNT3 TNFRSF12A RSPH3 CLDN3 TAGLN3 IQUB FOSL1 CENPS CREBRF CYP46A1 CAPN13 SGPP2 PLEKHG7 MS4A8 TENT5C S100A16 ATP5MC3 CFAP57 GADD45A TFPI CEBPB TMEM265 CDC14A NWD1 GJB2 MT-CO3 MCM10 C1orf116 CYP2W1 DDX21 DNALI1 LRRC4 CCR10 CLIC5 EPB41L4B ODAD3 PSMA7 MIPOL1 MUC21 CLEC19A KLHL32 ZC3H6 WNT4 ANKRD65 COL28A1 SLURP2 TTC12 ZMYND12 MYB GON7 BRCA1 PRSS23 GAST TSPYL2 CFAP61 TP73 HMGA1 LMO4 CD38 HMGN2 KRT40 ACTN1 H3C2 RAB36 IFT74 ST3GAL6 LRRC27 ZG16B ENC1 MGP DNAAF11 CBLB TPT1 P2RY6 ACTB H2AC12 PLAT AMOTL2 CCL15 CENPW GLIPR2 CCDC13 FLNA H1-1 OASL ARMH1 SESN3 BCL2L1 OSBPL6 CYB5D1 CFAP157 FGF14 RASGRP1 SPARCL1 KLHDC7B ZFP36L2 CLU NTRK2 SPAG16 NME5 CACNA2D4 ZBTB20 TEX9 ARL4C CCDC152 P4HA1 SMC4 DMD ANKRD66 HMGCS1 DUSP1 DUSP4 STOML3 CIMIP6 CDC6 ANXA10 RDH10 SOX4 FBP1 PERP POLD3 IFT22 NDUFAF8 ARL3 BICDL2 NCAPD3 KRT4 F3 ITGA9 NT5DC2 DNAJB9 DUSP19 KLK10 CLDN10 CYP2A13 HSP90AA1 ORAI2 SCPEP1 CDC42EP5 PAG1 ZC3HAV1 IL1A TTC9B DZANK1 CCDC39 PTPRN2 KIF4A SAA4 DNAI1 TPPP ERLN FSTL1 TMEM45A VIM KNL1 PDK1 DDR2 UMODL1 PTTG1 NEUROD2 CYP26A1 CCDC184 MAD2L1 EZR CC2D2A NDRG1 IL33 IQCH MAPRE3 SLC24A3 PSENEN SLFN11 ADGRF1 ESCO2 AKR1C1 ST6GAL1 IFIT3 GBP5 HS3ST1 PLOD2 CHEK1 H2AC16 YPEL2 GPX4 POU3F1 CA12 RNASE4 APELA CFAP58 TMEM107 RSAD2 G0S2 FER1L6 SERPINB6 PCP4L1 SLC26A2 STK33 DZIP1L BCAM CFAP47 ADM TMSB4X H4C1 SLC9A3 MAP3K7CL NAT1 SPATS1 SPAG8 PNRC1 OCLN LRRC18 ULK1 TTC23L CGN ATP12A SNCG ELF5 AHSA1 PKMYT1 IDI1 B9D2 CEP162 MZB1 SLC7A11 MT3 EMP1 PPP2R2C SEMA4B LCA5L ZNF474 CLDN8 PTHLH CAVIN2 SLC2A12 TSGA10 KIAA0825 SLC38A5 IFIT1 PHLDA1 HNRNPAB SERPINB4 HMGB1 ZBBX ALCAM CLDN1 CDCA2 PIM3 CLSPN CTNNAL1 NEDD9 FSIP2 ESRRG TUBB2B TOP2A SPEF1 JUN AK9 SLC4A11 ALDH7A1 MEIS2 GLB1L ST18 CFAP263 BCO2 S100A10 KIF3B ALDH3B1 CCDC85B HSD11B1L MXD1 SERPINB10 FASN CCN2 MAGIX PRUNE2 TENT5A CFAP53 GALNT6 MT2A DNAAF8 NIBAN1 FBXO15 MT1H RAB32 TUBB6 FLNB HEY2 C2CD4A RRM1 SYTL5 TFF3 KIAA2012 CXCL6 LTB4R THEMIS2 MUC12 BIRC3 EFHC1 GRIP2 GLUL BEST4 CCDC146 RAP2B KIF20B TRIB3 NHERF2 CFAP54 UPK2 SPATA33 TFPI2 CDKL1 TNFAIP2 SPA17 PGBDF CAVIN3 MMP13 PSG2 NOTCH1 MESP1 CRACR2B PIERCE1 CDCA5 HSPA2 ITGBL1 MAP1A CXCL5 PPL EFHB ORC6 KISS1R AQP5 BCAT1 INHBA COLGALT2 ODAD2 ZNF688 FLG ASB14 PRKAR1A IQGAP2 BBS5 TGM2 CLDN9 DCDC2 LRRC2 ERICH3 LGALS7B PLTP CD55 IGFBP7 GOLGA7B MT-ND4L MAOB CDCA4 PIEZO2 CYSTM1 FNDC11 LDHA H2AC6 KISS1 MAL2 HERPUD1 PRSS12 PNCK ANKRD33B PLA1A TIGD3 CFAP141 RNF152 SEC14L4 SIX3 TIMELESS CDT1 KLF10 DYNC2H1 RARRES1 PDLIM4 CFAP46 RPL23 IL1R2 CDC45 LRRIQ1 HAGHL AHNAK2 PADI3 TMEM95 AK7 NUPR1 MSN APPL2 LIME1 CEACAM5 IGSF10 GNMT CDKN1A CFAP65 NDC80 APOBEC4 SLC19A3 EML6 CD3G HMOX1 PDLIM1 MYH7B SUGCT GPRC5A ZNF396 CCDC121 KCNA1 EGR2 ITGB4 DEPDC1 NEK5 BIRC5 PCDHB9 GSTO1 DNAI2 DYNLL1 MCM4 BTG1 CEP290 ZNF487 CYB5A TMEM156 IFT57 DNAH11 PA2G4 CRIP1 TAX1BP1 MMS22L SLPI DRC2 NPM1 DAW1 FOS NEFH CNTNAP1 HLA-DRB1 CAPN5 SLC12A2 ACKR4 RABL2B SLC4A4 TTLL10 DYDC1 INA MBOAT2 CLMP RPL39L PLK1 RORA RIBC1 DMGDH RIF1 DUSP18 DNAI7 FAM174A COL21A1 AK8 BNIP3 XBP1 SMKR1 DNAH10 LFNG CRABP2 RAB27B ELOVL6 ALMS1 ATP13A5 SAA2 KDM7A VSNL1 MUC15 LRTOMT CIMAP1B CENPM CCNB1 WDPCP TMEM132B AGBL4 CCL28 CFAP107 SVOPL DIXDC1 BPIFA2 ERO1A COPRS PCYT1B PSIP1 MSH2 KRT14 ENKUR HMGB3 CCPG1 RASD1 UGDH C7orf57 LY6G6C DNAH9 LRRC46 FAM47E DYNLT4 CKB ELAPOR1 PTGFR BLM DHRS9 S100A12 DLK2 CCDC18 CRLF1 RBBP8 CDC25B TUBA1A MUC4 FOXN3 SOX2 DZIP1 C1orf141 NR1D1 LDLRAD4 MB LIG1 PLEC TPX2 HOMER3 CARS1 RCAN3 RIPOR2 CLHC1 RAET1E C5AR1 BBS9 TMEM213 PPP1R14C ACBD7 ABCC9 TCOF1 OR4D9 MCM5 TOX3 UNG CFAP69 NAV2 MAFB TNS4 TGFBI TSPAN1 FLACC1 TGM1 HNF1B MEP1A PATL2 DUOX2 CRYBB2 TMPRSS2 KNDC1 FRMD3 DRC11 FADS1 ENKD1 CITED2 MACC1 ABHD2 SCNN1A SERPINB11 FAM13A NCAPG MAB21L1 HCFC1R1 NETO2 AGR2 CDCA3 HSP90B1 ARL13B SAXO4 SEMA6A CERS3 FDPS CHRM3 HMGB2 SAXO6 CFAP73 LYN B3GNT5 FMN1 BST2 SLC20A1 ARHGDIB LZTFL1 LRWD1 CDC42EP3 CARMIL3 ICA1L ZFP36L1 HERC5 SYTL3 CTSD DEGS2 CCDC40 ROPN1L EPHX1 ULK4 DRC3 VRK1 CD164L2 HEY1 PHGDH CERKL MGAM SPOCK2 SPEF2 TMEM67 LEP CCDC34 CD177 ABI3BP MSMB NRG1 MELK IL1R1 CD74 ALDH1L1 SPAG1 DRC4 SAA1 FAM229B ARMC3 CENPF NEURL1B EFCAB6 CYP51A1 HES5 CDHR4 ITGB1 MAF DNAH6 MYO6 CEP78 RIPK4 NR2F2 GSTM2 FMO3 KCND1 PAPSS2 MCM3 VSIG10L2 CCDC183 RNASE7 GLUD2 MAK SET KIF15 TUBB3 TMEM232 FILIP1 JHY CFAP300 LY6K PDPN TMEM106C CIMIP2C FAM107B ADRB1 TPPP3 RPS18 BNIPL ERC2 CCDC175 TKT DST MORN5 DUSP5 FGF17 LIAT1 VMP1 TSHZ2 TNFSF14 COL7A1 HIF1A SCGB3A1 UPP1 ARL4A RBM24 DEFB1 KRT23 DYNLRB2 H3C1 IFITM2 C2CD4B GAS1 POU2F3 C10orf95 SNED1 CAPS TDRD6 FXYD1 CEACAM7 DRC10 SLAMF9 FOXQ1 RPA3 CNFN TK1 MYO5B CD164 ZWINT PPP1R9A NCAPD2 STC1 PCNA SAC3D1 FLVCR2 DIAPH2 ZC2HC1C SNAPC1 ZNF395 PTN ADCY2 DNAI4 CALM1 CCND1 ZNF503 TSPAN19 KLHL24 E2F8 KRT15 STPG1 DNAJC9 SFTPD CXCL8 CENPH TPRG1 SLFN13 CXCL14 RSPH10B CPNE7 FGF5 NIM1K ACLY NUTM2D VSIG2 SCGB2A1 IDI2 GPR15LG ARLN HSPB1 HHLA2 SYT11 CLDN22 FAM184A CDKN1C CXCL17 HES4 PGK1 VWA3B RGS2 KRT19 MYCT1 IER3 PCDH20 BSCL2 BAIAP2L1 TSC22D3 B2M CCDC60 LRRC73 SLC15A2 HAS3 GSTA3 RGS16 BCL6 SPRR1B CRELD2 ANGPTL4 H2AC11 SRM GALNT5 TUBA4A SPATA4 RABGAP1L ICAM1 CCDC148 LPIN2 LMO1 RAB37 PTCH2 MCM7 TUBB4B WNT10A CFAP74 TIMP1 RPS27 RHOD DPCD CNN3 MGST1 PRKDC ANG IFI6 DIO1 LRRC23 ACKR3 PMAIP1 DDX60 CD300LF NTS NXPH4 GRAMD2B TOGARAM1 MRLN SERPINB13 IFT88 ENPP4 PHLDA2 SPINK5 CATSPERD FTH1 MCM6 AZU1 MMP3 LRATD1 EZH2 ALDH1A3 FOXJ1 BAIAP2L2 CD200 PSCA FAM43A PRR11 DYNC2I2 PTMA SLC2A3 SOX21 RNASE1 DLEC1 ATAD5 FCGBP SRY FAM3D SPAG4 CDS1 FBXO32 DSCAML1 CIBAR2 STMND1 IQCE CCND2 PTPRT ATP5MC1 HLA-B ETS2 PZP TPM2 ARRDC4 STC2 PDK4 MAP2 CHST9 TIMP4 CRACDL C11orf16 AKAP9 IFT122 DMKN CYGB CDCA7 HDAC9 SLC1A3 NRARP RSPH1 DNAJB13 LTF SERPINB1 WFDC3 STON1 AHNAK DNAAF4 KRT6C B9D1 GABRE FBXW9 AQP7 FSD1L C22orf23 XRCC2 SMPD3 GADD45G TIPARP ARFGEF3 LOX WFDC6 CFAP144 BAIAP3 PLCH1 ZNF214 DND1 NREP JAG2 LAMB3 MKNK2 STX2 S100A2 EEF1A2 CA9 GPR75 ITGA2 PTGES3L ANKRD34B CDH19 LSM4 SLX1B H2BC5 FKBP11 SOD2 DYNLT2B TUBA1C ARID3A LUZP2 ANKUB1 MYCBP IFTAP TMF1 GTSE1 RPLP1 AURKA CDK4 TNC H3-5 ARMC9 IGFBP5 ST8SIA1 DEPP1 MXRA5 FGFBP1 PDIA4 SERPINF1 PLCG2 LRRC43 FAM81A ATP5MGL GMNC AKR1B10 OR2AG2 KLK11 TCAF2 ASS1 RHOV TIMP3 SHROOM3 INTU ADH1C ABHD12B DNAAF6 SAT1 SLC7A2 SLC6A4 IFIT2 SOSTDC1 TDRD1 GRAMD1C ELF3 ADSS1 LYPD3 SNRPE GLIS3 CLDN23 GAS7 SDF2L1 RPS2 ABCC6 C12orf75 BTG2 TACSTD2 GBP3 DBP LMO7 IL32 MDM2 CST6 WFDC2 VCAN IRX3 BLVRB RBP1 SFN RIIAD1 NICOL1 LRTM3 WSB1 NOS3 ASPM CCDC125 GPR162 CCDC88A JAG1 ANXA1 TREM2 TMEM40 MORN2 KLF4 RIBC2 B3GNT7 MIS18BP1 NFATC2 IL18 TMEM125 PAMR1 MYH9 BEX2 CHL1 CCDC74B MMP1 ARL4D ZC2HC1A KRT8 CFAP95 LBH TTC29 ZNF157 TINAGL1 ZMYND10 SPC25 MYO1B SLC13A2 WDR76 OLFML2A TMSB10 BCL11A TP53INP1 PARM1 ABCD2 IFT43 TMEM190 S100A6 ACSBG1 LRP1 ERN2 HS3ST6 ITGA3 ODF2L NCAPG2 KCNJ16 CFAP119 MDH1B ZNF750 RFC2 NMU CEMIP NUDT1 DKK3 NCCRP1 KCTD16 B3GNT6 KPNA7 LRRIQ3 TIPE1 GNB3 NEK2 ADRB2 CFLAR CEBPD CCNL1 KLF2 ARHGEF38 TNNT3 SAMD4A E2F7 MT1M FEN1 FOXA3 POLR2I CCDC180 MLPH TMEM231 ANKRD26 DRC8 GPX3 TCTN2 RASSF4 CCDC88C CYP2F1 FAM216B MYBL2 CLEC7A ATP2A3 MT-ND2 CPXM2 CACYBP SQLE RPS27L PLAAT4 C3orf49 NEBL MXI1 RSPH10B2 AK4 SLC2A1 PRR15L IP6K3 LRRC34 MALL CYP2J2 PPOX RFC4 LDLRAD1 PFN4 DNAI3 FRY CCP110 POLR1D PPM1E BRD3OS DNAL1 B4GALT5 AKR1C3 UBXN10 RPGR PSME2 TTF2 CCDC78 ADAMTS1 CYP2A6 MUC16 GJA1 DLL1 CNTD1 FN1 PRH2 MGLL RPGRIP1L DYNC2I1 TMC5 CD59 S100A8 SPRR2F PPIL6 DRC12 BMP3 MCF2L2 CROCC DDX39A SLC22A4 CENPN CD320 HES6 MT-ND4 DTHD1 ISG15 THBD NEB CLDN16 DNAAF3 ATP6V0A4 PFKFB3 IFT27 KIT HPGD POLQ ADA2 VMO1 KRT13 TACC3 CFAP298 MLF1 MIA KIF9 FCN1 UBD SLCO4C1 ARMC2 SPRR2D EFHC2 PMFBP1 SLCO1B3 RASSF6 TTC16 CTRL DUT AKAP12 SLIRP TUSC3 GFPT1 AURKB MAST1 GMNN TP53INP2 GSTA1 MYLIP SCGB1A1 MND1 CEP55 EMB MSMO1 PGP VAMP5 CTSC CRYM MYL9 RPS19 SMIM41 DRC9 GBP1 NT5E RIMS1 FTL RPL13A MSH6 IGSF5 IL36G CKAP2L MYLK3 MYCBPAP ANKRD37 C6orf118 LDLR EMILIN1 CDCA8 ITGA6 GABRP DYNC2LI1 STMN1 RFC3 SGK1 HJURP DHFR FANK1 IDO1 ANKRD42 BRCA2 ITGB8 RFX2 NUCB2 IFT46 FXYD6 PPP1R3C DAPK2 KCTD11 LRRN1 SCX CABCOCO1 MAP1B TACR1 HSPH1 UACA KCNE3 SPNS2 KLF6 DNAAF1 SLC5A8 HYOU1 DACT2 SMIM22 TXNIP GAS2L2 PFN1 SLC9A4 TGFB1 DEUP1 LIPH SPON2 CEP68 INSIG1 ZMAT3 MT-ATP8 PIF1 SYNE1 S100A14 SLC6A8 KIF11 CFAP221 CLINT1 CFB BHLHE40 PTGES3 PIH1D2 FAM3B EDN2 RHOB ITGA4 CSTB FAM111B SKIDA1 DIAPH3 GCC2 PCDH9 SPATA6 FKBP6 KIF3A IGFL1 HOATZ KDM3A PLEKHS1 RASIP1 TTBK2 NSUN7 ANKRD45 PLAC8 RRM2 RAB11FIP1 STKLD1 FHL2 TP53TG5 HSPA5 PRSS22 DYNLT5 GCHFR TMT1A FBXO5 NASP KRT7 SCIN ERRFI1 WDR19 KCNH3 GRM7 RHOU NR4A1 LMLN BBS12 TLR5 ELK3 HLA-DRB5 RBM20 TMEM270 EFNA1 GDF9 SRSF7 ASF1B SAMD15 CFAP90 KRT6B IFT54 PLPPR3 LEKR1 CLXN SLC6A14 LY75 SPATA12 PTMS ERICH2 VNN2 MCM2 TXNDC17 HSD11B1 DUSP2 TMEM255B LGALS7 APOBEC3A PCM1 CTSB TEKT1 SETSIP LY6D ODAD4 SNTN MROH9 DYNLT1 CFD CALM2 TNFRSF19 LGALS1 BUB1B TTLL9 CPLANE1 CDKL3 IGF2 PARP1 VAV3 UCHL1 LCN2 CIB1 SLC51B LAMC2 DCDC1 MYEF2 MRTFB ACOT1 HOPX SEMA3A SRD5A3 BTC CROCC2 KALRN CCDC74A IFT70A MROH8 ASPG MSLN ALDH3A1 IFITM10 WDR93 DUSP6 HEPACAM2 C5AR2 IFI27 KRT5 LIFR NRP2 MAFA DNAH7 STOM UPK3BL1 GNA14 KIF21A PHTF1 BAALC NUSAP1 FSIP1 SACK1D FAM220A GET1 TF MAB21L3 PLCB4 ALDH1A1 ARMH4 CFAP161 ATG9B HSD17B13 MYLK LAMB1 RANBP1 THBS1 TSLP DDIT3 AHI1 NUDT8 IFITM1 HLA-DPA1 VGLL1 PTPRR KIF23 LRRC49 CXCL2 PEG10 SSRP1 CDK1 PNPLA7 IFT172 ALPL QSOX1 CMYA5 CLIC6 PPFIA4 WASF2 SERPINB9 FAM161A IFT38 UHRF1 SLC6A20 CCDC191 RPTN RFX3 CIMIP2B TIGD4 NEGR1 MTSS1 IFT140 RNF183 C8orf34 CRYBG3 RAN SLC4A8 SPATA17 CRYAB TP53AIP1 CKLF H2AX WDR49 NXNL2 CCDC3 FCN3
Column: 41467_2022_35253_MOESM3_ESM.xlsx-Supplementary_File_1-gene
Caption: this result is in line with our immunofluorescence and qPCR analysis as illustrated (Figs. **1**)  Supplementary Data 1

Paper: PMC9735280
